Gene lists read by software from the paper's tables and supplementary files (Rummagene). Names were converted to human gene symbols, whatever the organism studied; row order is not kept.

Genes (6): ALDOC, HSPA1A, KLK11, KLK8, POLA1, SIRPG
Column: fendo-14-1339374.nxml-Table_1-Disease

Genes (5): HSPA1A, KLK11, KLK8, SIRPG, WARS1
Column: DataSheet_1.xlsx-Supplementary_Table_1-Supplementary_Table_1_Mendelian_randomization_analysis_of_associations_of_plasma_proteins_levels_with_DR_in_discovery_stage; DataSheet_1.xlsx-Supplementary_Table_3-Supplementary_Table_3_Mendelian_randomization_analysis_of_associations_of_plasma_proteins_levels_with_DR_in_replicated_stage

Genes (5): HSPA1A, KLK11, KLK8, OLFML3, WARS1
Column: DataSheet_1.xlsx-Supplementary_Table_4-Unnamed_1; DataSheet_1.xlsx-Supplementary_Table_4-Unnamed_6

Genes (7): ALDOC, HSPA1A, KLK11, KLK8, OLFML3, SIRPG, WARS1
Column: DataSheet_1.xlsx-Supplementary_Table_6-Unnamed_1

Paper: PMC10808752
